Paper: PMC7935801
Source: Rummagene, which extracts columns of genes from supplementary tables. Genes are given as human symbols even where the study used another organism, and not in the table's order.

Column: CAS-112-1300-s002.xlsx-Table_S2-Table_S2_List_of_genes_targeted_for_next-generation_sequencing
Caption: 11 indolent form with disease progression in Okinawa, diagnosed between 2013 and 2017 (Table **S1**)  Supplementary Material  Click here for additional data file
Genes (51): STAT3 BRAF VAV1 CARD11 CCR7 IDH2 RHOA IRF4 DDX3X JAK3 HNRNPA2B1 CCR4 STAT5B GPR183 PRDM1 CD28 ARID1A NCOR1 TERT TBL1XR1 ARID2 YTHDF2 CSNK1A1 NOTCH1 PRKCB DNMT3A KMT2C TP53 PLCG1 S1PR1 TNFRSF1B B2M CBLB FYN CREBBP POT1 ZEB1 PRKG1 MAPK1 IRF2BP2 FAS IKBKB CDKN2A CSNK2A1 CSNK2B KMT2D ITGB1 EP300 GATA3 TET2 CD58

Column: CAS-112-1300-s002.xlsx-Table_S3-Table_S3_Genes_selected_for_statistical_analysis
Caption: 11 indolent form with disease progression in Okinawa, diagnosed between 2013 and 2017 (Table **S1**)  Supplementary Material  Click here for additional data file
Genes (49): GATA3 CD58 IRF2BP2 ZEB1 NOTCH1 IKBKB IMMP2L SYNCRIP IRF4 DNMT3A HLA-B BRAF TRB POT1 GKAP1 ITGB1 PLCG1 HNRNPA2B1 TARP KMT2C TET2 ARID2 TBL1XR1 GPR183 CCR7 CD28 PRKCB RHOA FAS TERT PRDM1 YTHDF2 KMT2D CCDC7 COPS4 BCL11B NRXN3 STAT3 EP300 CARD11 HLA-A CSNK2B CCR4 TP53 ATXN1 CD274 VAV1 CBLB CDKN2A

Column: CAS-112-1300-s002.xlsx-Table_S4-Unnamed_1
Caption: 11 indolent form with disease progression in Okinawa, diagnosed between 2013 and 2017 (Table **S1**)  Supplementary Material  Click here for additional data file
Genes (44): POT1 KMT2D YTHDF2 CBLB KMT2C GPR183 IDH2 EP300 STAT5B STAT3 CSNK2B HNRNPA2B1 RHOA FYN ARID2 PRKCB IRF2BP2 TERT TBL1XR1 DNMT3A CARD11 TET2 B2M FAS VAV1 CDKN2A IRF4 PRDM1 S1PR1 CSNK2A1 ARID1A CCR4 GATA3 NOTCH1 CREBBP CD58 ITGB1 CD28 NCOR1 ZEB1 DDX3X CCR7 TP53 PLCG1

Column: CAS-112-1300-s002.xlsx-Table_S6-Table_S6_Frequency_of_mutations_between_tax_subgroups; CAS-112-1300-s002.xlsx-Table_S9-Table_S9_The_association_of_each_mutated_genes_with_prognosis
Caption: 11 indolent form with disease progression in Okinawa, diagnosed between 2013 and 2017 (Table **S1**)  Supplementary Material  Click here for additional data file
Genes (26): POT1 KMT2D STAT3 CCR4 GATA3 CCR7 CD28 PLCG1 FAS PRKCB TET2 PRDM1 CARD11 RHOA CBLB CSNK2B KMT2C VAV1 NOTCH1 TBL1XR1 YTHDF2 EP300 TP53 CD58 ARID2 IRF4
